Source: Rummagene, which extracts columns of genes from supplementary tables. Genes are given as human symbols even where the study used another organism, and not in the table's order.

Genes (18): AQP8, CALCA, CRHR1, CRHR2, F2RL1, F2RL3, HMOX1, HTR4, NOS1, NOS2, NPY, P2RX3, SLC6A4, TFF2, TGFB1, TPH1, TRPV1, VIP
Column: 41021_2021_Article_205.nxml--Target_genes
Caption: gene detection and data analysis was listed in Table 1. We screened HTR4, HTR1A, F**2**  Colonic mucosal gene expression among different groupsHTR4HTR1aF2RL3NOS1CALCANPYCRHR2IL1bP2RX3NOS2TPH1CRHR1HMOX1TRPV1VIPF2RL1TGFB1HTR3aSLC6a4TFF2AQP8

Genes (17): AQP8, CALCA, CRHR1, CRHR2, F2RL1, F2RL3, HMOX1, HTR4, NOS1, NOS2, NPY, P2RX3, TFF2, TGFB1, TPH1, TRPV1, VIP
Column: 41021_2021_Article_205.nxml--Unnamed_0

Paper: PMC8290548
